Gene lists read by software from the paper's tables and supplementary files (Rummagene). Names were converted to human gene symbols, whatever the organism studied; row order is not kept.

Genes (5): RUSC2 BTBD3 CACNA2D2 HERC2 GABBR2
Column: mmc2.xlsx-S_table1-Gene

Paper: PMC12681531
